Paper: PMC13651131
Source: Rummagene, which extracts columns of genes from supplementary tables. Genes are given as human symbols even where the study used another organism, and not in the table's order.

Column: 40364_2026_1018_MOESM2_ESM.docx-1-HGNC_symbol
Genes (40): PPP4R4, IKZF1, RBBP8, PRDM1, ELL2, CCND1, DCLRE1C, CLPTM1L, SCG5, ITGA8, ETV4, PDE3A, CCN2, ATP2A3, DUSP6, MYB, CBFB, HGF, WNT5B, NR3C2, HK2, MRE11, RUNX2, CAD, CXCR4, HEY1, DOCK10, TFDP1, CHST12, HES1, HES6, SIRT1, ETS1, PKP2, AFAP1L2, TPST1, PDK1, NRAS, RASGRP3, NFIL3

Column: 40364_2026_1018_MOESM2_ESM.docx-4-Target_genes
Genes (7): NOTCH1, HES1, NFIL3, HPRT1, HEY1, HES6, GAPDH

Column: 40364_2026_1018_MOESM2_ESM.docx-5-Unnamed_0
Genes (43): CAD, PKP2, RUNX2, UBB, MYB, IKZF1, HGF, DCLRE1C, RBBP8, ATP2A3, NRAS, TPST1, PPP4R4, AFAP1L2, SIRT1, HK2, PLK1, ETV4, NR3C2, ELL2, NFIL3, DOCK10, CXCR4, CCN2, SCG5, PDE3A, DUSP6, PRDM1, CBFB, MRE11, TFDP1, HEY1, RASGRP3, CCND1, ITGA8, HES1, CHST12, NOTCH1, WNT5B, HES6, PDK1, ETS1, CLPTM1L
